Gene lists read by software from the paper's tables and supplementary files (Rummagene). Names were converted to human gene symbols, whatever the organism studied; row order is not kept.

Genes (12): ALDH2, CCND2, HECTD4, HSPA12A, NAA25, NRG1, PLCE1, POLD3, POU5F1B, SBF2, TBX3, TPH2
Column: oncotarget-08-10255.nxml--Gene
Caption: Using the HapMap database, 24 candidate SNPs with minor allele frequencies > **5**  SNPs analyzedNRG1intergenicPOU5F1BPLCE1HSPA12ASBF2POLD3C11orf92-C11orf93CCND2TPH2ALDH2NAA25C12orf51TBX3

Paper: PMC5354656
